Gene lists read by software from the paper's tables and supplementary files (Rummagene). Names were converted to human gene symbols, whatever the organism studied; row order is not kept.

Genes (13): NPM1, IDH2, IDH1, CEBPA, DNMT3A, CBL, ASXL1, RUNX1, ETV6, NRAS, TP53, TET2, EZH2
Column: cjh-40-01-040.nxml--基因
Caption: 2．基因突变分析：两组患者基因突变分析结果见**表2**  髓过氧化物酶（MPO）表达与急性髓系白血病基因突变的相关性[例（%）]FLT3-ITDNPM1C-KITCEBPACEBPAsmCEBPAdmDNMT3AIDH1IDH2TET2EZH2RUNX1ASXL1TP53SFNRASCBLETV6

Paper: PMC7351695
